Paper: PMC11302107
Gene lists read by software from the paper's tables and supplementary files (Rummagene). Names were converted to human gene symbols, whatever the organism studied; row order is not kept.

Column: 40164_2024_546_MOESM14_ESM.xlsx-Sheet1-Supplementary_table_3_The_list_of_immune_checkpoint_molecules; 40164_2024_546_MOESM14_ESM.xlsx-Sheet1-Unnamed_2
Genes (27): CD200, CD200R1, CD27, CD274, CD276, CD28, CD44, CD80, CD86, CTLA4, HAVCR2, ICOS, IDO1, LAIR1, LGALS9, NRP1, PDCD1, TIGIT, TNFRSF14, TNFRSF18, TNFRSF25, TNFRSF4, TNFRSF9, TNFSF15, TNFSF4, TNFSF9, VTCN1

Column: 40164_2024_546_MOESM17_ESM.xlsx-Sheet1-Supplementary_table_6_Univariate-cox_regression_results_on_prognostic_DERRGs_in_LUAD_with_p_0_05
Genes (190): ABLIM3, ACSS3, ADAM12, ADAMTS15, ADAMTS8, ADGRD1, ADGRF4, ADRB2, ADSS1, AGER, ALDH2, ANGPT1, ANGPTL4, ANXA8L1, AQP4, ARHGAP44, AUNIP, BEX4, BLM, BOP1, BTNL9, C1orf21, C4BPA, C7, CA9, CACNB4, CAPN12, CASS4, CBX7, CCDC17, CCNE1, CD302, CD83, CDC25A, CDCA5, CDH17, CEMIP, CENPL, CGNL1, CIMAP3, CLSPN, COL1A1, COL4A3, COL5A1, COXFA4L3, CPS1, CTSH, CTSV, CTSW, CYP27A1, CYRIA, DEPDC1, DERL3, DLC1, DSP, DTYMK, EFNA3, EGLN3, ELMO1, ERCC6L, ESYT3, EVI2B, F12, FA2H, FAM111B, FAM184A, FFAR4, FGFR2, GATA2, GFRA1, GJB2, GLB1L2, GPR162, GPR35, GPR37, GPRIN2, GPX3, GREM1, HAL, HGD, HHIPL2, HLA-DRA, HMGCLL1, HOXA10, HOXB7, HOXB9, HROB, HYLS1, ID1, IGFBP3, IGSF10, IL20RB, IL7R, INHA, ITPKA, KAT2B, KCNK3, KLF4, KRT16, KRT80, LRP2BP, LRRC36, LY6K, LYPD3, MFAP3L, MFSD2A, MRPL12, MTBP, MTURN, MUC16, MVB12B, MYEOV, N4BP2L1, NDNF, NDRG2, NES, NFIX, NGEF, NKD1, NME4, NR3C2, NUPR1, OASL, OLFM1, OTX1, PCSK9, PGC, PGM5, PHACTR1, PHLDA2, PIK3IP1, PIP5KL1, PITX1, PKIB, PKMYT1, PLEK2, PLEKHA6, POLE2, POLR2H, PPAT, PRG4, PRKCZ, PTHLH, PTPRC, PTPRH, RILPL2, RPP40, RRM2, RUSC1, S100P, SACK1A, SAPCD2, SAXO4, SCGB1A1, SCNN1B, SELENBP1, SH3BP5, SHC3, SLC15A2, SLC2A1, SLC6A8, SLIT3, SMOX, SPATA18, SPOCK1, SRCIN1, ST6GALNAC6, STEAP1, STEAP2, SULT1A1, SYNE1, SYP, TIMP1, TLCD1, TM4SF4, TMEM213, TMEM63C, TNS1, TPPP, TRIM2, TSPAN7, TUBG1, TWNK, UBE2S, UBE2T, VCAN, VIPR1, WASF3, ZMYND10, ZP3
